Paper: PMC9800604 (part 5 of 9)
Gene lists read by software from the paper's tables and supplementary files (Rummagene). Names were converted to human gene symbols, whatever the organism studied; row order is not kept.

Column: Table_2.xlsx-DEGs_CD8__NK_TEMRA-CD8_NK-like_TEMRA_cells
Genes (2162): AAK1, AATF, ABCF1, ABHD14A, ABHD14B, ABI1, ABI3, ABRACL, ACAA1, ACAA2, ACADVL, ACAP1, ACAP2, ACIN1, ACO2, ACP1, ACSL5, ACTB, ACTG1, ACTN4, ACTR2, ACTR3, ADAM8, ADAR, ADD1, ADD3, ADGRE5, ADGRG1, ADH5, ADIPOR1, ADRB2, ADRM1, ADSS2, AGGF1, AGTRAP, AHNAK, AIMP1, AIP, AKAP13, AKAP9, AKIRIN1, AKIRIN2, AKNA, AKR1B1, AKR7A2, ALDH9A1, ALDOA, ALKBH5, ALKBH7, ALOX5AP, AMZ2, ANAPC11, ANAPC16, ANAPC5, ANKHD1, ANKRD10, ANKRD12, ANKRD44, ANKRD49, ANP32A, ANP32B, ANP32E, ANTKMT, ANXA1, ANXA11, ANXA2, ANXA2R, ANXA4, ANXA5, ANXA6, ANXA7, AOAH, AP1M1, AP2M1, AP2S1, AP3B1, AP3S1, APBB1IP, APEH, APEX1, APH1A, API5, APMAP, APOBEC3C, APOBEC3G, APOL6, APPL1, APRT, ARAP2, ARF1, ARF3, ARF4, ARF5, ARF6, ARGLU1, ARHGAP15, ARHGAP25, ARHGAP30, ARHGAP4, ARHGAP45, ARHGAP9, ARHGDIA, ARHGDIB, ARHGEF1, ARHGEF3, ARID4B, ARID5A, ARID5B, ARIH2, ARL2BP, ARL4C, ARL5A, ARL6IP1, ARL6IP4, ARL6IP5, ARLN, ARPC1B, ARPC2, ARPC3, ARPC4, ARPC5, ARPC5L, ARRB2, ASAH1, ASCL2, ASF1A, ASH1L, ATF6B, ATF7IP, ATG12, ATG3, ATM, ATP1A1, ATP1B3, ATP2A3, ATP2B4, ATP5F1A, ATP5F1B, ATP5F1C, ATP5F1D, ATP5F1E, ATP5IF1, ATP5MC1, ATP5MC2, ATP5MC3, ATP5ME, ATP5MF, ATP5MG, ATP5MJ, ATP5MK, ATP5PB, ATP5PD, ATP5PF, ATP5PO, ATP6AP1, ATP6AP2, ATP6V0B, ATP6V0C, ATP6V0D1, ATP6V0E1, ATP6V0E2, ATP6V1E1, ATP6V1F, ATP6V1G1, ATRAID, ATRX, ATXN10, ATXN7L3B, AUP1, AURKAIP1, B2M, BABAM1, BACC1, BAG1, BAG6, BANF1, BATF, BAX, BAZ1A, BAZ2A, BBLN, BBX, BCAP31, BCAS2, BCL7B, BCLAF1, BDP1, BECN1, BET1L, BFAR, BIN1, BIN2, BIRC6, BLOC1S1, BLOC1S4, BNIP2, BPTF, BRD2, BRK1, BRWD1, BSG, BST2, BTF3, BTG1, BTG2, BTN3A2, BTN3A3, BUB3, BUD31, BZW1, C11orf21, C11orf58, C12orf57, C12orf75, C16orf54, C18orf32, C19orf25, C19orf53, C1D, C1QBP, C1orf162, C1orf21, C9orf78, CABIN1, CACYBP, CALCOCO2, CALHM2, CALM1, CALM2, CALM3, CALR, CAMLG, CANX, CAP1, CAPN1, CAPN2, CAPZA1, CAPZA2, CAPZB, CARD16, CARHSP1, CASP1, CASP4, CASP8, CAST, CBLB, CBX3, CCAR1, CCDC107, CCDC12, CCDC124, CCDC69, CCDC85B, CCL3, CCL4, CCL4L2, CCL5, CCND2, CCND3, CCNDBP1, CCNI, CCNL1, CCPG1, CCS, CCSER2, CCT2, CCT3, CCT4, CCT5, CCT6A, CCT7, CCT8, CD160, CD164, CD2, CD244, CD247, CD27, CD2BP2, CD300A, CD320, CD37, CD3D, CD3E, CD3G, CD44, CD46, CD47, CD48, CD5, CD52, CD53, CD63, CD69, CD7, CD74, CD84, CD8A, CD8B, CD96, CD99, CDC123, CDC25B, CDC26, CDC37, CDC42, CDC42EP3, CDC42SE1, CDC42SE2, CDIPT, CDK11A, CDK2AP2, CDK5RAP3, CDKN1B, CDKN2D, CEBPZ, CELF2, CENPC, CEP78, CFAP97, CFDP1, CFL1, CFLAR, CHCHD10, CHCHD2, CHCHD7, CHD1, CHD2, CHD4, CHD9, CHLSN, CHMP2A, CHMP4A, CHST12, CHURC1, CIAO1, CIAO2A, CIAO2B, CIB1, CIRBP, CIRSR, CISD3, CITED2, CKLF, CLDND1, CLEC2B, CLEC2D, CLIC1, CLIC3, CLINT1, CLNS1A, CLPP, CLTA, CLTB, CMC1, CMPK1, CMTM3, CMTM6, CNBP, CNDP2, CNIH1, CNN2, CNOT2, CNOT7, CNOT8, CNPPD1, CNPY2, CNPY3, COA3, COMMD2, COMMD6, COMMD7, COMT, COPB1, COPB2, COPE, COPS5, COPS6, COPS9, COPZ1, CORO1A, CORO1B, CORO7, COTL1, COX14, COX16, COX17, COX4I1, COX5A, COX5B, COX6A1, COX6B1, COX6C, COX7A2, COX7A2L, COX7B, COX7C, COX8A, COXFA4, CPNE1, CPNE3, CRBN, CRIP1, CRLF3, CRTAP, CSDE1, CSK, CSNK1A1, CSNK2B, CST7, CSTB, CTDSP1, CTR9, CTSA, CTSC, CTSD, CTSS, CTSW, CUTA, CWC15, CX3CR1, CXCR3, CXCR4, CYB561D2, CYB5B, CYB5R3, CYBA, CYBC1, CYC1, CYCS, CYFIP2, CYLD, CYRIB, CYTH1, CYTH4, CYTIP, CZIB, DAD1, DAP3, DARS1, DAXX, DAZAP2, DBI, DBNL, DCAF5, DCAF7, DCK, DCTN2, DCTN3, DCXR, DDIT4, DDOST, DDRGK1, DDT, DDX17, DDX18, DDX21, DDX24, DDX39A, DDX39B, DDX3X, DDX46, DDX5, DDX6, DECR1, DEDD2, DEF6, DEGS1, DEK, DENND1C, DENND2D, DENR, DERL1, DGCR6L, DGKD, DGKZ, DGUOK, DHRS7, DHX36, DIAPH1, DIP2A, DNAJA1, DNAJA2, DNAJB1, DNAJB14, DNAJB6, DNAJC1, DNAJC15, DNAJC19, DNAJC3, DNAJC7, DNAJC8, DNMT1, DNPEP, DNTTIP2, DOCK8, DOK2, DPF2, DPM3, DPP7, DR1, DRAP1, DSTN, DUSP1, DUSP2, DUT, DYNC1H1, DYNLL1, DYNLT3, EAPP, ECH1, EDF1, EEF1A1, EEF1B2, EEF1D, EEF1G, EEF2, EFCAB14, EFHD2, EGLN2, EHD1, EHMT1, EID1, EIF1, EIF1AX, EIF1B, EIF2AK1, EIF2AK2, EIF2S2, EIF2S3, EIF3A, EIF3D, EIF3E, EIF3F, EIF3G, EIF3H, EIF3I, EIF3K, EIF3L, EIF3M, EIF4A1, EIF4A2, EIF4B, EIF4E2, EIF4EBP2, EIF4G1, EIF4G2, EIF4H, EIF5, EIF5A, EIF5B, EIF6, ELAVL1, ELF1, ELOB, ELOC, ELOVL1, ELOVL5, EMB, EMC10, EMC3, EMC4, EMC6, EMC7, EMD, EML4, EMP3, ENO1, ENSA, ENY2, EOMES, EPB41, EPC1, EPRS1, EPS15, ERAP2, ERCC5, ERGIC3, ERH, ERICH1, ERLEC1, ERP29, ERP44, ESYT1, ETFA, ETS1, EVI2B, EVL, EWSR1, EZR, F2R, FAAP20, FAM107B, FAM133B, FAM162A, FAM174C, FAM204A, FAM32A, FAU, FBL, FBXL5, FBXO7, FBXW5, FCGR3A, FCMR, FCRL3, FCRL6, FDFT1, FDPS, FERMT3, FGD3, FGFBP2, FGFR1OP2, FGR, FIP1L1, FIS1, FKBP11, FKBP1A, FKBP5, FKBP8, FLI1, FLNA, FLOT1, FLOT2, FNBP1, FNBP4, FNTA, FOXN3, FOXP1, FRG1, FRYL, FTH1, FTL, FUNDC2, FUS, FXR1, FXYD5, FYB1, FYN, FYRD1, FYTTD1, G3BP1, G3BP2, G6PD, GABARAP, GABARAPL1, GABARAPL2, GADD45B, GADD45GIP1, GANAB, GAPDH, GATA3, GBP1, GBP2, GBP5, GCC2, GCLM, GDI1, GDI2, GET3, GGNBP2, GHITM, GID8, GIMAP1, GIMAP2, GIMAP4, GIMAP5, GIMAP6, GIMAP7, GIT2, GLG1, GLIPR1, GLIPR2, GLO1, GLOD4, GLRX, GLTP, GLUD1, GLUL, GMFG, GNAI2, GNAI3, GNAS, GNB2, GNG2, GNG5, GNLY, GNPTAB, GNPTG, GOLGA4, GOLGA7, GOLPH3, GON4L, GORASP2, GPAA1, GPATCH8, GPBP1, GPI, GPR108, GPR174, GPR65, GPRIN3, GPS1, GPS2, GPSM3, GPX4, GRB2, GRK6, GRSF1, GSDMD, GSK3B, GSTK1, GSTO1, GSTP1, GTF2A2, GTF2F1, GTF2I, GTF3A, GTF3C6, GUK1, GYG1, GYPC, GZMA, GZMB, GZMH, GZMK, GZMM, H1-3, H1-4, H2AZ1, H2AZ2, H3-3A, H3-3B, H4C3, HACD4, HADHA, HADHB, HAX1, HCLS1, HCST, HDAC1, HDDC2, HECTD1, HERPUD1, HERPUD2, HIGD2A, HINT1, HK1, HLA-A, HLA-B, HLA-C, HLA-DMA, HLA-DPA1, HLA-DPB1, HLA-DQA1, HLA-DQA2, HLA-DQB1, HLA-DRA, HLA-DRB1, HLA-DRB5, HLA-E, HLA-F, HM13, HMGB1, HMGB2, HMGN1, HMGN2, HMGN3, HMGN4, HMOX2, HNRNPA0, HNRNPA1, HNRNPA2B1, HNRNPA3, HNRNPC, HNRNPDL, HNRNPF, HNRNPH1, HNRNPH3, HNRNPK, HNRNPM, HNRNPR, HNRNPU, HNRNPUL1, HOPX, HP1BP3, HPCAL1, HPS1, HSD17B11, HSF1, HSP90AA1, HSP90AB1, HSP90B1, HSPA4, HSPA5, HSPA8, HSPA9, HSPB1, HSPD1, HSPE1, HSPH1, IAH1, ICAM2, ICAM3, ID2, IDH2, IDH3G, IDI1, IDS, IER2, IER3IP1, IFI16, IFI27L2, IFI35, IFI6, IFITM1, IFITM2, IFITM3, IFNAR2, IFT25, IGBP1, IGFLR1, IK, IKZF1, IKZF2, IKZF3, IL10RA, IL16, IL27RA, IL2RB, IL2RG, IL32, IL7R, ILF2, ILF3, ILK, IMP3, INO80E, INPP4B, INPP5D, INTS11, IQGAP1, IQGAP2, IRF1, IRF2, IRF3, IRF7, IRF9, ISCU, ISG15, ISG20, ITCH, ITGA4, ITGAL, ITGB1, ITGB1BP1, ITGB2, ITGB7, ITK, ITM2A, ITM2B, ITSN2, JAK1, JAZF1, JPT1, JTB, JUN, JUNB, KAT7, KCNA3, KCNAB2, KDELR1, KDELR2, KDM5A, KGD4, KHDRBS1, KIF21A, KIF2A, KIF5B, KIFAP3, KIR2DL3, KIR3DL1, KIR3DL2, KLF12, KLF2, KLF3, KLF6, KLRB1, KLRC2, KLRC4, KLRD1, KLRF1, KLRG1, KLRK1, KMT2A, KMT2E, KPNB1, KRAS, KRCC1, KRT10, KRTCAP2, KTN1, KXD1, LAG3, LAIR1, LAMP1, LAMTOR1, LAMTOR2, LAMTOR4, LAMTOR5, LAPTM4A, LAPTM5, LASP1, LAT, LBH, LBR, LCK, LCP1, LCP2, LDHA, LDHB, LEPROTL1, LGALS1, LIMD2, LIME1, LIPA, LITAF, LMAN1, LMAN2, LMBRD1, LNPEP, LPCAT1, LPXN, LRBA, LRP10, LRPAP1, LRRFIP1, LSM10, LSM14A, LSM2, LSM3, LSM4, LSM5, LSM6, LSM7, LSM8, LSP1, LTAP1, LTB, LUC7L2, LUC7L3, LY6E, LY75, LY9, LYAR, LYPLA1, LYPLA2, LYSMD2, LYST, M6PR, MACF1, MACROH2A1, MAD1L1, MAD2L2, MAF1, MAGED2, MAGOH, MANF, MAP1LC3B, MAP3K8, MAP4, MAP4K1, MAPK1, MAPK1IP1L, MAPRE1, MAPRE2, MARCHF7, MAT2B, MATK, MAX, MAZ, MBNL1, MBP, MCL1, MCRIP1, MCRS1, MCUB, MDH1, MDH2, MEA1, MEAF6, MECP2, MED10, MED15, MED4, MESD, METAP2, METTL23, METTL26, METTL5, METTL9, MFF, MFNG, MGAT1, MGAT4A, MGMT, MGST3, MIA3, MIB2, MICOS10, MICOS13, MIEN1, MIER1, MIF, MIF4GD, MLF2, MMADHC, MOB1A, MOB2, MOB3A, MOB4, MORC3, MORF4L1, MPC2, MPG, MPHOSPH8, MRFAP1, MRFAP1L1, MRPL10, MRPL20, MRPL33, MRPL34, MRPL38, MRPL41, MRPL43, MRPL51, MRPL52, MRPL54, MRPL57, MRPL9, MRPS10, MRPS12, MRPS15, MRPS18B, MRPS21, MRPS24, MRPS34, MRPS6, MRPS7, MSN, MT-ATP6, MT-ATP8, MT-CO1, MT-CO2, MT-CO3, MT-CYB, MT-ND1, MT-ND2, MT-ND3, MT-ND4, MT-ND4L, MT-ND5, MT-ND6, MT1F, MT1X, MT2A, MTCH1, MTDH, MTLN, MTPN, MVP, MX1, MYADM, MYCBP2, MYDGF, MYH9, MYL12A, MYL12B, MYL6, MYO1F, MYO1G, MZT2B, N4BP2L2, NAA20, NAA38, NAAA, NACA, NAP1L1, NAP1L4, NAPA, NAXE, NBDY, NBR1, NCBP2AS2, NCK1, NCKAP1L, NCOA4, NCOR1, NCOR2, NCR1, NCR3, NDFIP1, NDUFA1, NDUFA10, NDUFA11, NDUFA12, NDUFA13, NDUFA2, NDUFA3, NDUFA5, NDUFA6, NDUFA7, NDUFAB1, NDUFAF3, NDUFAF8, NDUFB1, NDUFB10, NDUFB11, NDUFB2, NDUFB3, NDUFB4, NDUFB5, NDUFB6, NDUFB7, NDUFB8, NDUFB9, NDUFC1, NDUFC2, NDUFS2, NDUFS5, NDUFS6, NDUFS7, NDUFS8, NDUFV1, NDUFV2, NECAP2, NEDD8, NELFCD, NEMF, NFATC2, NFATC3, NFKBIA, NGDN, NHERF1, NHP2, NICOL1, NIN, NINJ1, NIPBL, NKG7, NKTR, NLRC3, NME2, NMRAL1, NOL7, NONO, NOP10, NOP53, NOP58, NOSIP, NPC2, NPEPPS, NPM1, NR3C1, NRBP1, NRDC, NSA2, NSD1, NSD3, NSG1, NT5C, NT5C3A, NUB1, NUCB1, NUCB2, NUCKS1, NUCLEOLIN, NUDC, NUDT5, NUTF2, OAZ1, OCIAD1, OCIAD2, ODF2L, OFD1, OGA, OGFR, OGT, OLA1, OPTN, ORAI1, ORMDL1, ORMDL3, OS9, OSBPL8, OST4, OSTC, OSTF1, OTUB1, OXA1L, P2RY8, P4HB, PA2G4, PABPC1, PAFAH1B1, PAIP2, PAK2, PAPOLA, PARK7, PARL, PARP1, PARP8, PARVG, PAXX, PBDC1, PBRM1, PBXIP1, PCBP1, PCBP2, PCF11, PCID2, PCIF1, PCM1, PCMT1, PCNP, PDAP1, PDCD10, PDCD2, PDCD4, PDCD5, PDCD6, PDCD6IP, PDIA3, PDIA4, PDIA6, PDLIM2, PEBP1, PECAM1, PEPD, PET100, PFDN1, PFDN2, PFDN5, PFDN6, PFN1, PGAM1, PGK1, PGLS, PHB1, PHB2, PHF1, PHF11, PHF20, PHF3, PHIP, PHPT1, PIAS1, PIGC, PIGT, PIK3IP1, PIK3R1, PILRB, PIM1, PIN1, PIN4, PITHD1, PITPNC1, PKM, PKN1, PLAAT3, PLAAT4, PLAC8, PLD3, PLEK, PLEKHA1, PLEKHF1, PLEKHJ1, PLP2, PLSCR3, PNISR, PNKD, PNN, PNPLA2, PNRC1, PNRC2, POFUT4, POLD4, POLE4, POLR1D, POLR1H, POLR2B, POLR2C, POLR2E, POLR2F, POLR2G, POLR2I, POLR2J, POLR2K, POLR2L, POLR3GL, POMP, POP4, PPA1, PPCS, PPDPF, PPHLN1, PPIA, PPIB, PPID, PPIG, PPIH, PPM1G, PPM1M, PPP1CA, PPP1CC, PPP1R11, PPP1R12A, PPP1R18, PPP1R2, PPP1R7, PPP2CA, PPP2R1A, PPP2R2B, PPP2R5C, PPP2R5E, PPP3CC, PPP4C, PPP4R2, PPP4R3B, PPP6C, PRDM2, PRDX1, PRDX2, PRDX5, PRDX6, PRELID1, PRF1, PRKACB, PRKCB, PRKCH, PRKCSH, PRKD2, PRKDC, PRMT1, PRMT2, PRP4K, PRPF38B, PRPF40A, PRPF6, PRPF8, PRR13, PRRC2B, PRRC2C, PRSS23, PSAP, PSENEN, PSIP1, PSMA1, PSMA2, PSMA3, PSMA4, PSMA5, PSMA6, PSMA7, PSMB1, PSMB10, PSMB2, PSMB3, PSMB4, PSMB6, PSMB8, PSMB9, PSMC1, PSMC3, PSMC4, PSMC5, PSMC6, PSMD11, PSMD13, PSMD2, PSMD4, PSMD6, PSMD7, PSMD8, PSMD9, PSME1, PSME2, PSMF1, PSMG2, PSTPIP1, PTBP1, PTBP3, PTDSS1, PTGDR, PTGER2, PTGES3, PTK2B, PTMA, PTP4A2, PTPN1, PTPN2, PTPN22, PTPN4, PTPN6, PTPN7, PTPRA, PTPRC, PTPRCAP, PTPRE, PTRHD1, PUF60, PUM1, PWP1, PXN, PYCARD, PYCR2, PYHIN1, PYURF, QRICH1, RAB11A, RAB11B, RAB14, RAB1B, RAB27A, RAB29, RAB2A, RAB37, RAB4B, RAB5B, RAB5C, RAB5IF, RAB6A, RAB7A, RAB8A, RAB8B, RAB9A, RABAC1, RABGAP1L, RAC1, RAC2, RACK1, RAD21, RAD23A, RALY, RAN, RANBP1, RAP1A, RAP1B, RAP2B, RASA2, RASA3, RASAL3, RASGRP2, RASSF1, RASSF5, RASSF7, RBBP4, RBBP7, RBCK1, RBIS, RBL2, RBM17, RBM22, RBM25, RBM3, RBM39, RBM4, RBM42, RBM8A, RBMX, RBX1, RCBTB2, RCN2, RCSD1, RECQL, REEP5, REL, RELA, RER1, RESF1, REST, REX1BD, RFC1, RFTN1, RGS10, RGS14, RGS19, RGS3, RHEB, RHOA, RHOC, RHOF, RHOG, RHOH, RIC8A, RILPL2, RIOK3, RIPOR2, RNASEH2B, RNASEH2C, RNASEK, RNASET2, RNF11, RNF113A, RNF115, RNF125, RNF126, RNF149, RNF166, RNF167, RNF181, RNF19A, RNF213, RNF216, RNF44, RNF5, RNF7, RNH1, RNMT, RNPS1, RO60, ROCK1, ROMO1, RORA, RPA1, RPA2, RPL10, RPL10A, RPL11, RPL12, RPL13, RPL13A, RPL14, RPL15, RPL17, RPL18, RPL18A, RPL19, RPL21, RPL22, RPL22L1, RPL23, RPL23A, RPL24, RPL26, RPL27, RPL27A, RPL28, RPL29, RPL3, RPL30, RPL31, RPL32, RPL34, RPL35, RPL35A, RPL36, RPL36A, RPL36AL, RPL37, RPL37A, RPL38, RPL39, RPL4, RPL41, RPL5, RPL6, RPL7, RPL7A, RPL7L1, RPL8, RPL9, RPLP0, RPLP1, RPLP2, RPN1, RPN2, RPS10, RPS11, RPS12, RPS13, RPS14, RPS15, RPS15A, RPS16, RPS17, RPS18, RPS19, RPS19BP1, RPS2, RPS20, RPS21, RPS23, RPS24, RPS25, RPS26, RPS27, RPS27A, RPS27L, RPS28, RPS29, RPS3, RPS3A, RPS4X, RPS4Y1, RPS5, RPS6, RPS6KA1, RPS7, RPS8, RPS9, RPSA, RRAGA, RRP1B, RSBN1, RSBN1L, RSF1, RSL1D1, RSL24D1, RSRC2, RSRP1, RSU1, RTCB, RTF1, RTF2, RTN4, RTRAF, RUNX3, RWDD1, S100A10, S100A11, S100A4, S100A6, S1PR1, S1PR4, S1PR5, SACM1L, SAFB, SAMD3, SAMD9, SAMD9L, SAMHD1, SAP18, SAP30BP, SARAF, SASH3, SAT1, SBDS, SBNO1, SCAF11, SCAF4, SCAMP2, SCAMP3, SCAND1, SCML4, SCP2, SDAD1, SDCBP, SDF2L1, SDF4, SDHA, SDHAF2, SDHC, SDHD, SEC11A, SEC11C, SEC13, SEC31A, SEC61A1, SEC61B, SEC61G, SEC62, SELENOF, SELENOH, SELENOK, SELENOM, SELENOS, SELENOT, SELENOW, SELL, SELPLG, SEM1, SENP6, SEPHS2, SEPTIN1, SEPTIN2, SEPTIN6, SEPTIN7, SEPTIN9, SERBP1, SERF2, SERINC1, SERINC3, SERP1, SERPINB1, SERPINB6, SET, SETD5, SETX, SF1, SF3A1, SF3A2, SF3A3, SF3B1, SF3B2, SF3B4, SF3B5, SF3B6, SH2D1A, SH2D2A, SH3BGRL, SH3BGRL3, SH3BP1, SH3BP5, SH3GLB1, SH3KBP1, SHFL, SHISA5, SHKBP1, SIGIRR, SIT1, SIVA1, SKAP1, SKAP2, SKP1, SLA2, SLAMF6, SLAMF7, SLBP, SLC25A3, SLC25A38, SLC25A39, SLC25A5, SLC25A6, SLC2A3, SLC38A1, SLC3A2, SLC44A2, SLC52A2, SLC66A3, SLC75A1, SLFN5, SLTM, SMAP1, SMARCA5, SMARCB1, SMARCC2, SMARCE1, SMC1A, SMCHD1, SMDT1, SMG1, SMIM10L1, SMIM26, SMS, SMU1, SNAP23, SND1, SNRNP200, SNRNP40, SNRNP70, SNRPA, SNRPA1, SNRPB, SNRPB2, SNRPC, SNRPD1, SNRPD2, SNRPE, SNRPF, SNRPG, SNRPN, SNU13, SNW1, SNX1, SNX17, SNX20, SNX3, SNX6, SOD1, SON, SP100, SP110, SPAG7, SPATA13, SPCS1, SPCS2, SPCS3, SPN, SPOCK2, SPON2, SPPL2A, SPSB3, SPTAN1, SQSTM1, SRGN, SRI, SRP14, SRP19, SRP72, SRP9, SRPK1, SRPK2, SRPRA, SRRM1, SRRM2, SRRT, SRSF1, SRSF10, SRSF11, SRSF2, SRSF3, SRSF4, SRSF5, SRSF7, SRSF8, SRSF9, SS18L2, SSB, SSBP1, SSNA1, SSR1, SSR2, SSR3, SSR4, SSU72, ST13, ST3GAL1, STAG2, STARD3NL, STAT1, STAT3, STAT4, STING1, STK10, STK17A, STK17B, STK38, STK4, STMP1, STOM, STRAP, STUB1, STX10, STXBP2, SUB1, SUCLG1, SUGT1, SUMF2, SUMO1, SUMO2, SUMO3, SUN2, SUPT16H, SUPT4H1, SURF4, SYF2, SYNC, SYNCRIP, SYNE1, SYNE2, SYNGR2, SYNRG, SYTL1, SYTL3, SZRD1, TADA3, TAF12, TAF15, TAF1D, TAF7, TAGAP, TAGLN2, TALDO1, TANK, TAOK3, TAP1, TAP2, TAPBP, TASOR, TAX1BP1, TBC1D10C, TBCA, TBCB, TBCC, TBPL1, TBX21, TC2N, TCEA1, TCERG1, TCF25, TCF7, TCIRG1, TCP1, TECR, TERF2IP, TES, TEX264, TFDP2, TGFB1, TGFBR3, TGOLN2, THOC2, THOC7, THRAP3, THUMPD1, THYN1, TIAL1, TIGIT, TINF2, TKT, TLE5, TLN1, TM9SF2, TMA7, TMBIM1, TMBIM4, TMBIM6, TMC6, TMC8, TMCO1, TMED10, TMED2, TMED4, TMED5, TMED9, TMEM109, TMEM123, TMEM14B, TMEM160, TMEM165, TMEM170A, TMEM179B, TMEM219, TMEM230, TMEM243, TMEM248, TMEM256, TMEM258, TMEM35B, TMEM43, TMEM50A, TMEM59, TMEM9B, TMOD3, TMSB10, TMSB4X, TMUB1, TMX1, TMX4, TNFAIP8, TNFRSF14, TNFRSF1A, TNFRSF1B, TNIP1, TNRC6B, TOMM20, TOMM22, TOMM5, TOMM6, TOMM7, TOP1, TOR1AIP1, TOX4, TPD52, TPI1, TPM3, TPM4, TPR, TPST2, TPT1, TRA2A, TRA2B, TRABD, TRAF3IP3, TRAM1, TRAPPC1, TRAPPC3, TRAPPC5, TRAPPC6A, TRAT1, TRIM14, TRIM22, TRIR, TRMT112, TRPV2, TSC22D3, TSC22D4, TSEN54, TSLIG1, TSPAN14, TSPAN32, TSPO, TSR2, TSSC4, TSTD1, TTC1, TTC14, TTC17, TTC3, TTC38, TTC39C, TUBA1A, TUBA1B, TUBA4A, TUBB, TUBB4B, TUFM, TUT4, TWF2, TXN, TXN2, TXNDC12, TXNIP, TXNL1, TYROBP, U2AF2, U2SURP, UBA2, UBA3, UBA52, UBAC2, UBB, UBC, UBE2A, UBE2B, UBE2D2, UBE2D3, UBE2E3, UBE2F, UBE2G2, UBE2I, UBE2J1, UBE2J2, UBE2L3, UBE2L6, UBE2N, UBE2V1, UBE2V2, UBE3A, UBL5, UBL7, UBLCP1, UBTF, UBXN1, UBXN4, UCHL5, UCP2, UFC1, UFD1, UFL1, UFM1, UGP2, UHMK1, UPF2, UPP1, UQCR10, UQCR11, UQCRB, UQCRC1, UQCRC2, UQCRFS1, UQCRH, UQCRQ, URM1, USB1, USP11, USP15, USP16, USP28, USP34, USP47, UTRN, UXT, VAMP2, VAMP5, VAMP8, VAPA, VASP, VBP1, VCP, VDAC1, VDAC2, VDAC3, VEZF1, VIM, VKORC1, VMA22, VPS13C, VPS26A, VPS26B, VPS28, VPS29, VPS35, VPS36, VPS4A, VPS4B, VPS51, VSIR, VTI1B, WAPL, WAS, WASF2, WASHC1, WBP1, WBP2, WDR1, WDR33, WDR83OS, WHAMM, WIPF1, WIPI2, WSB1, WTAP, XAF1, XBP1, XCL1, XCL2, XRCC5, XRCC6, XRN1, XRN2, YARS1, YBX1, YIPF3, YJU2B, YME1L1, YPEL3, YPEL5, YTHDC1, YTHDF2, YWHAB, YWHAH, YWHAQ, YWHAZ, YY1, ZAP70, ZBTB38, ZC3H15, ZC3HAV1, ZEB2, ZFAND6, ZFP36, ZFP36L1, ZFP36L2, ZFR, ZMAT2, ZNF148, ZNF207, ZNF217, ZNF22, ZNF24, ZNF292, ZNF428, ZNF638, ZNF655, ZNF706, ZNF800, ZNHIT1, ZNHIT3, ZRANB2, ZYX
